Source: Rummagene, which extracts columns of genes from supplementary tables. Genes are given as human symbols even where the study used another organism, and not in the table's order.

Genes (5): OPRM1, TAS2R39, OR10A7, TAS2R42, OR5M10
Column: ijms-22-10963.nxml--Protein
Caption: amino acid and Φ is a hydrophobic amino acid residue [28], as shown in **Table 1**  GPCRs and non-GPCRs containing various PDZ binding motifsSmellGPCROR5M10OR10A7TasteGPCRTAS2R39TAS2R42PainGPCRMOR

Paper: PMC8535999
